Source: Rummagene, which extracts columns of genes from supplementary tables. Genes are given as human symbols even where the study used another organism, and not in the table's order.

Genes (29): APOC1 ARHGAP27 ATF3 C3AR1 C5AR1 CCL2 CCL7 CD68 CDKN1A CSRNP1 EGR1 EVI2B F13A1 FOSB GPNMB GPX3 HSPA1A KLF10 LYVE1 MAFF MERTK MSR1 PHYHD1 SERPINB8 SH2B2 SOCS3 SPARC SPP1 UCP2
Column: cells-12-00745.nxml--Symbol
Caption: with MOL, and 108 genes associated with MFOL within our significantly differentially regulated dataset (**Table 4**)  Categorized oligodendrocyte lineage-associated genes dysregulated by ethanol exposure in the cerebellum. Genes were identified by cross-referencing our significantly (adjusted p < 0.05) differentially regulated gene list with the list of OPC, COP, NFOL, MFOL and MOL-associated genes [identified in [29,30,39]] (Supplemental Table S3) using R statistical softwareLNX1RSU1JAM2PHLDB1LBHRAMP1EDNRBCOBLGLTPGJC3PTNPLXNB3MMP15RCN1RLBP1EMID1PLLPMFOLUGT8ASERPINB1AOPALIN

Genes (30): ANXA3 ARHGDIB ARL4C ATF4 CCDC9 CD300A CFH COTL1 DUSP6 H3-3B HERPUD1 ICAM1 IER2 IER3 IFRD1 ISYNA1 KLF4 LAIR1 PPP1R15A PROS1 PTPRJ REL RGS2 SAT1 SERPINF1 SKI SRGN TSPO ZFP36 ZFP36L2
Column: cells-12-00745.nxml--Symbol_1

Genes (30): ARPC2 ASAH1 AXL B2M BRD2 CCNL1 CLTC COMMD8 CYFIP1 ELMO1 FMNL1 IL16 IL6ST KLF6 LY6E MCL1 MYLIP PCF11 PCNA PMP22 PTBP1 RRBP1 SEMA4D SERINC3 SGPL1 SLC25A5 TMSB4X TPP1 UBE2J1 ZCCHC2
Column: cells-12-00745.nxml--Symbol_2

Genes (30): AGO4 AKR1B10 ARHGAP11A CAMK1 CMTM6 CRYL1 CSF1R DOCK10 EDEM2 EPB41L2 GPR155 GPR34 HEXB LPCAT2 MKNK1 MPEG1 P2RY13 PLXDC2 PPCDC RENBP RGL2 RGS3 SALL1 SLC29A3 SLC38A6 SLCO2B1 TLN2 TLR3 UBC ZFP90
Column: cells-12-00745.nxml--Symbol_3

Genes (22): APOBEC1 CCR5 CD74 COL27A1 CTSS DSN1 FGD2 HK2 HPGD HPGDS IRF7 ITGAM KCTD12 KLHL6 LY86 OAS2 P2RY12 PIK3CD PLD4 SELPLG TREM2 UNC93B1
Column: cells-12-00745.nxml--Symbol_4

Genes (12): CCR5 CSF1R EGR1 FGD2 GPR34 HEXB KCTD12 MERTK P2RY12 P2RY13 SALL1 SLCO2B1
Column: cells-12-00745.nxml--Homeostatic

Genes (8): CCL2 CD68 GPNMB GPX3 LAIR1 MSR1 SPP1 TREM2
Column: cells-12-00745.nxml--Neurodegenerative

Genes (27): ARL4C AXL BMAL1 BRCC3 CARS1 CDC42SE1 CNBP DNTTIP2 FARSB HINT1 IARS1 IGSF1 IL33 LAP3 LRRC41 LRRC59 PLIN2 POLD4 PRELP RCAN2 RNF141 SGCB SGPL1 SSBP3 SYNE1 UBE2F YWHAZ
Column: cells-12-00745.nxml--Acute_Injury

Genes (25): AHCYL1 AHNAK APLN ARHGDIB ATF3 B2M CTSS DST ELOVL2 FLOT1 GPNMB HMGCS1 IDI1 IFIT3 LGALS3 MCL1 NSDHL PARP3 PPARGC1A PTPRD RHOJ SQLE TIMP3 UCP2 VIM
Column: cells-12-00745.nxml--Pan_Astrocytic

Genes (62): ACOT7 ADIPOR2 ANK3 APOD ATP6AP2 BCAS1 CALY CASKIN2 CAV2 CDC37L1 CFL2 CNP DENND5A DNM3 DST EDIL3 ENPP6 EPB41L2 FTH1 GLUL GPNMB GPR17 GPT2 GPX4 HAPLN2 HIP1 HSPA1A ITGAV KANK1 KCNJ10 KCNK3 KLF13 KNDC1 LIMS2 LPGAT1 LRRFIP1 MIDN MYO6 NCALD NUDT4 PAK1 PCNP PIM3 PSAT1 PTPRN S100B SDC3 SEZ6L SIRT2 SLC20A2 SLC38A2 SLC44A1 SMOX SORCS1 SORT1 TIMP4 TMOD2 TRIL TUBB4A WNK1 YPEL2 ZDHHC20
Column: cells-12-00745.nxml--OPC

Genes (54): ABHD17B ADORA1 ARAP2 ATP8A1 BCAS1 CCP110 CHPT1 CNP CNTN2 CXADR DIP2A DLGAP1 DOCK10 DPY19L1 DSCAM EHD3 EPHB1 EPS15 FGFR2 FNBP1 GAD1 GATM GNG3 GNPTG GRM3 KCNA6 LAP3 LMTK1 NELL2 NMNAT2 NOVA1 OMG PACS2 PCDH9 PHACTR3 PTPRD PTPRE RAB31 REEP3 S1PR5 SCCPDH SCG5 SEMA4D SEMA6D SERINC5 TMEFF1 TPPP TPST1 TRIM59 TSPAN2 TTYH2 TULP4 UNC5B ZCCHC24
Column: cells-12-00745.nxml--OPC_1

Genes (50): ADCYAP1R1 ANO4 ARSG ASPA CMTM5 CRYAB CSPG5 DDAH1 DISP2 DNM3 ERMN FA2H GJC2 GJC3 GLTP GNB4 GNG11 GPR37 GRIA4 HHIP IL33 KLHL13 KLHL5 LPAR1 MAG MAP6D1 MOG NIPA1 NR1I4 OMG PCDH10 PCDH17 PCDH9 PDLIM2 PHLDB1 PLLP PLP1 PLXNB3 PPP1R14A PRKCB PRR18 PRR5L QDPR SEPTIN4 SERINC5 SLC22A15 SLC35F1 SVIL TMEM125 TMEM278
Column: cells-12-00745.nxml--OPC_2

Genes (18): COBL EDNRB EMID1 GJC3 GLTP JAM2 LBH LNX1 MMP15 OPALIN PHLDB1 PLLP PLXNB3 PTN RAMP1 RCN1 RLBP1 RSU1
Column: cells-12-00745.nxml--OPC_3

Paper: PMC10000476
